Paper: PMC9484002
Source: Rummagene, which extracts columns of genes from supplementary tables. Genes are given as human symbols even where the study used another organism, and not in the table's order.

Column: v1.xml-TABLE_1-Gene_symbol
Genes (9): ABCC6, ACTA2, ADAMTS10, ADAMTSL2, AEBP1, ALDH18A1, ATP6V0A2, ATP6V1E1, ATP7A

Column: v1.xml-TABLE_1-Unnamed_2
Genes (6): COL2A1, COL4A1, COL9A1, COL9A2, CRTAP, EFEMP2

Column: v1.xml-TABLE_1-Unnamed_3
Genes (10): ELN, FBLN5, FBN1, FBN2, FLCN, FLNA, FOXE3, GORAB, LOX, LTBP4

Column: v1.xml-TABLE_1-Unnamed_4
Genes (8): MAT2A, MED12, MYH11, MYLK, NOTCH1, NOTCH2, P3H1, PKD1

Column: v1.xml-TABLE_1-Unnamed_5
Genes (9): PRKG1, PTDSS1, PYCR1, RIN2, SGMS2, SKI, SLC2A10, SMAD2, SMAD3

Column: v1.xml-TABLE_1-Unnamed_6
Genes (6): SMAD6, TAB2, TGFB2, TGFB3, TGFBR1, TGFBR2

Column: v1.xml-TABLE_3-Gene_affected
Genes (29): ABCC6, ADAMTSL2, ATP6V0A2, B3GALT6, CBS, COL11A2, COL12A1, COL1A1, COL1A2, COL2A1, COL3A1, COL9A1, COL9A2, COL9A3, EFEMP2, FBN1, FKBP14, FLNA, LTBP4, MED12, MITF, MYLK, PKD1, PLOD1, RIN2, TAB2, TGFB3, TNXB, ZNF469
